Paper: PMC4890604
Gene lists read by software from the paper's tables and supplementary files (Rummagene). Names were converted to human gene symbols, whatever the organism studied; row order is not kept.

Column: v1.xml-Table_1-Gene; v1.xml-Table_3-Gene
Genes (26): CBL FGF1 FGF10 FGF2 FGF3 FGF4 FGF6 FGF7 FGF9 FGFR1 FGFR2 FGFR3 FGFR4 FRS2 FRS3 GRB2 IL17RD KL KLB MAPK1 MAPK3 PLCG1 SHC1 SPRY1 SPRY2 SPRY4
